Source: Rummagene, which extracts columns of genes from supplementary tables. Genes are given as human symbols even where the study used another organism, and not in the table's order.

Genes (18): AKT1 ALK BRAF CHRM2 CTNNB1 DOCK2 FGFR3 FSHR HRAS IDE IGF2R KIF18A KRAS NRAS PIK3CA PTEN SEC23A TP53
Column: 1471-2105-15-231.pdf-3-Unnamed_0; 1471-2105-15-231-S6.xlsx-CHASM-ByAminoAcid-Gene; 1471-2105-15-231-S6.xlsx-Chasm-ByGene-HUGO_symbol; 1471-2105-15-231-S6.xlsx-PolyPhen2-ByAminoAcid-Gene; 1471-2105-15-231-S6.xlsx-PolyPhen2-ByGene-Gene; and 3 more
Caption: Finally, we evaluated SpacePAC performance via two common machine learning methods, PolyPhen-2[1**6**]  Additional file 6Performance evaluation. In-depth analysis of the SpacePAC hotspots when evaluated using PolyPhen-2 and CHASM  Click here for file

Genes (14): AKT1 ALK BRAF CTNNB1 DOCK2 EGFR HRAS IDE KIF18A KRAS NRAS PIK3CA PTEN TP53
Column: 1471-2105-15-231-S3.xlsx-iPAC-Gene
Caption: Of the 1**3**  Additional file 3Results summary. Shows the significant structures and their p-values under the iPAC, SpacePAC, NMC and GraphPAC methodologies  Click here for file

Genes (16): AKT1 ALK BRAF CTNNB1 DOCK2 EPB41L3 HRAS IGF2R INSR KIF18A KRAS MET NRAS PIK3CA PTEN TP53
Column: 1471-2105-15-231-S3.xlsx-GraphPAC-Cheapest-Gene
Caption: Of the 1**3**  Additional file 3Results summary. Shows the significant structures and their p-values under the iPAC, SpacePAC, NMC and GraphPAC methodologies  Click here for file

Genes (15): AKT1 ALK BBOX1 BRAF CTNNB1 HRAS IGF2R KIF18A KRAS MAP2K4 NRAS PIK3CA PTEN SEC23A TP53
Column: 1471-2105-15-231-S3.xlsx-GraphPAC-Nearest-Gene
Caption: Of the 1**3**  Additional file 3Results summary. Shows the significant structures and their p-values under the iPAC, SpacePAC, NMC and GraphPAC methodologies  Click here for file

Genes (14): AKT1 ALK BBOX1 BRAF CTNNB1 DPP4 HRAS KIF18A KRAS MAP2K4 NRAS PIK3CA PTEN TP53
Column: 1471-2105-15-231-S3.xlsx-GraphPAC-Farthest-Gene
Caption: Of the 1**3**  Additional file 3Results summary. Shows the significant structures and their p-values under the iPAC, SpacePAC, NMC and GraphPAC methodologies  Click here for file

Genes (15): AKT1 ALK BBOX1 BRAF CAMK4 CTNNB1 HRAS IGF2R KIF18A KRAS MET NRAS PIK3CA PTEN TP53
Column: 1471-2105-15-231-S3.xlsx-NMC-Gene
Caption: Of the 1**3**  Additional file 3Results summary. Shows the significant structures and their p-values under the iPAC, SpacePAC, NMC and GraphPAC methodologies  Click here for file

Genes (209): ABL2 ACACB ACTN2 ACVR1 ADAR AKT1 ALK ANLN APC APOD ARID5B ASPH AXL B2M BAZ1B BBOX1 BMPR2 BMX BRAF BUB1B C3 CACNA1S CAMK4 CDH1 CFTR CHRM2 CNGA3 CNTN2 CNTN3 COL15A1 COL3A1 COL6A3 COL9A1 COPG1 CPB1 CPS1 CTNNB1 CTSL CUBN CUL9 CUX2 CYFIP1 CYP2A13 CYP2C18 DAPK3 DCC DCLK1 DDX39B DGCR8 DLG2 DLG5 DOCK2 DPP4 DSCAML1 DSP DTX3L EGFR EIF2AK2 EIF2B5 EPB41L3 EPHA1 EPHA3 EPHA7 EPHA8 EPHB1 EPS8 ERBB4 ERN1 ERVFRD-1 F11R F2 F5 FAP FER FGA FGFR3 FLNB FLT1 FMN2 FRS3 FSHR GART GOLGA4 GSS GTF2E1 H3C2 HAO1 HCN4 HLA-G HRAS HSPG2 IDE IGF2R IL7R INSC INSR IQGAP1 IQGAP2 ITGAL ITK KCNK9 KDR KIF18A KIF5B KIR3DL1 KIT KRAS LARP4B LILRB1 LRBA LRP1 MAGI2 MAP2K4 MAP3K10 MAP3K7 MAST1 MAST2 MERTK MET MKI67 MPO MTMR6 MTOR MYH7 MYLK NCAM2 NCF2 NEK1 NKTR NOTCH1 NRAS NRP1 NTRK1 NTRK3 OBSCN OPRK1 OSBPL11 PABPC3 PAK5 PASK PATJ PCSK9 PDE10A PGLYRP3 PHF20 PIK3CA PIWIL1 PKD2L1 PKN1 PMEL POGZ PPBP PPIG PRKAA2 PRKCA PRKCH PRKCI PRKD3 PTEN RB1 RBM12 RBM19 RET RNASEL ROR2 RWDD1 S1PR1 SAMSN1 SEC13 SEC23A SELE SF3B1 SFMBT2 SI SLCO2A1 SLIT2 SORL1 SPTA1 SPTAN1 ST18 STAC3 SUMF2 SVIL TAF1 TARS1 TBC1D1 TBC1D2 TBC1D4 TBX5 TEK TF TGFBR2 TLR4 TMPRSS15 TNC TNIK TOM1 TP53 TRIO UBQLN3 UTRN WHRN WNK4 ZBTB43 ZEB1 ZFHX3 ZFYVE16 ZKSCAN5 ZNF224
Column: 1471-2105-15-231-S2.xlsx-ProteinStructureChain-Gene
Caption: while we only used the first conformation displayed in the file, as done by [**2**]  Additional file 2Structure files. A list of which protein-structure-chain combinations were considered for the study  Click here for file

Genes (131): ABL2 ACACB ACTN2 AKT1 ALK APC APOD AXL B2M BBOX1 BMPR2 BRAF C3 CAMK4 CDH1 CFTR CHRM2 CNGA3 CNTN3 COL9A1 CPB1 CTNNB1 CTSL CUL9 CUX2 CYFIP1 CYP2A13 DAPK3 DCC DCLK1 DLG2 DLG5 DOCK2 DPP4 DSP EGFR EIF2AK2 EPB41L3 EPHA1 EPHA3 EPHA7 ERBB4 F11R F5 FAP FER FGA FGFR3 FLNB FLT1 FRS3 FSHR GART GSS GTF2E1 H3C2 HAO1 HCN4 HLA-G HRAS IDE IGF2R INSR IQGAP1 ITK KDR KIF18A KIF5B KIR3DL1 KIT KRAS LILRB1 LRBA MAP2K4 MAP3K7 MERTK MET MTMR6 MYH7 MYLK NCAM2 NCF2 NEK1 NOTCH1 NRAS NRP1 NTRK3 OPRK1 OSBPL11 PAK5 PASK PCSK9 PDE10A PGLYRP3 PIK3CA PIWIL1 PPBP PPIG PRKCA PRKCH PRKCI PTEN RB1 RBM12 RBM19 RET RNASEL ROR2 S1PR1 SEC13 SEC23A SI SLIT2 SPTAN1 SUMF2 SVIL TAF1 TBC1D1 TBC1D4 TBX5 TEK TF TLR4 TNIK TOM1 TP53 TRIO UBQLN3 UTRN WHRN ZNF224
Column: 1471-2105-15-231-S2.xlsx-AnalyzedStructures-Gene

Genes (26): AKT1 ALK BBOX1 BRAF CAMK4 CHRM2 CTNNB1 DOCK2 DPP4 EGFR EPB41L3 FGFR3 FSHR HRAS IDE IGF2R INSR KIF18A KRAS MAP2K4 MET NRAS PIK3CA PTEN SEC23A TP53
Column: 1471-2105-15-231-S4.xlsx-Results-Unnamed_0
Caption: 1 protein only by iPAC and 1 protein only by NMC (see “Additional file **4**)  Additional file 4Results table. A summary of which proteins were identified as significant under SpacePAC and each of the pairwise methods  Click here for file

Paper: PMC4227039
